Source: Rummagene, which extracts columns of genes from supplementary tables. Genes are given as human symbols even where the study used another organism, and not in the table's order.

Genes (10): PIK3CA TP53 PTEN KRAS FBXW7 NRAS APC RET BRAF SMAD4
Column: crt-2024-016.nxml-Table_2-Gene

Genes (55): JAK2 ERBB3 JAK1 CTNNB1 ABL1 FANCA FANCG FGFR2 AR ATM ETV4 KIT IDH2 ERBB4 AKT3 EZH2 GNA11 AXL BRCA2 CDKN2A FGFR1 ERG FANCF FANCC BRCA1 KRAS IDH1 DDR2 BRAF KDR MAP2K1 CSF1R CCND1 CDH1 ETV1 FGFR3 AKT1 JAK3 GNAS APC ESR1 HRAS CDK4 ERBB2 HNF1A ALK GNAQ EGFR FBXW7 FLT3 FGFR4 ETV5 FOXL2 CDK6 CEBPA
Column: crt-2024-016_S1_Table.pdf-0-Gene

Genes (56): NTRK3 MPL ALOX12B ACVR1B RET TP53 NTRK1 SMAD4 STK11 ATRX ARFRP1 NPM1 ARAF MLH1 AURKB MTOR MAP2K4 ASXL2 MET PIK3CA AURKC SRC ASXL1 VHL ARID1B NRAS PPARG NTRK2 ABL2 PTPN11 RAF1 WT1 AMER1 PDGFRA RB1 MYC ATR ARID5B PTEN ARID1A RUNX1 ARID2 AGO2 AXIN1 PIK3R1 NOTCH1 ROS1 ANKRD11 ACVR1 ADGRA2 AURKA SMARCB1 SMO AHNAK2 AKT2 MYCN
Column: crt-2024-016_S1_Table.pdf-1-MAP2K2

Genes (56): BCL2 CDK12 CALR CSDE1 BABAM1 CBFB CHEK2 CCND2 BBC3 BMPR1A CDC73 CCNE1 CHEK1 CREBBP BTG1 BCR CENPA BLM CD79A CARM1 CDKN1A CDKN1B BARD1 CDK8 CDKN2B CARD11 BCL2L1 CBL CTCF BRIP1 BCL10 CDC42 CDKN2C CD79B BTK BRD2 CHD4 CCND3 BCL6 BCL2L2 CHD2 CRKL BRD4 BCOR BAP1 CASP8 CIC CD274 CRLF2 BCL2L11 B2M BRD3 BIRC3 CSF3R BCORL1 CD276
Column: crt-2024-016_S1_Table.pdf-2-AXIN2

Genes (56): FGF23 FGF4 EPCAM CYLD FAS ERCC5 CUL3 EPHA3 DNAJB1 ELF3 FGF14 EPHA5 DNMT1 ERCC2 FGF10 DICER1 FANCD2 TENT5C E2F3 ERCC3 CCNQ DNMT3B ERCC4 DDR1 FGF19 DIS3 ETV6 CYSLTR2 EWSR1 CXCR4 FAT1 EGFL7 DAXX ERRFI1 EP300 EPHB1 EIF1AX DCUN1D1 EED ABRAXAS1 CTNNA1 FGF6 ERF DNMT3A FANCL EZH1 EIF4A2 DROSHA DUSP4 EIF4E EPAS1 FGF3 EPHA7 EMSY DOT1L FANCE
Column: crt-2024-016_S1_Table.pdf-3-CTLA4

Genes (56): GATA4 GPS2 H3C10 HGF H2BC5 FYN H3-3A FLCN H3C12 FLT4 GRM3 H3-5 H3C1 GSK3B FLT1 IFNGR1 FOXP1 H3-4 H3C4 H3C3 IGF2 H3-3B GATA1 H3C11 FUBP1 IGF1R GID4 H3C13 GLI1 IKBKE H3C8 H3C7 ICOSLG HDAC9 GABRA6 HSP90AA1 HLA-A H3C6 GREM1 H1-2 FOXO1 FRS2 HSD3B1 GATA3 FOXA1 H3C15 H3C2 HOXB13 HLA-B GNA13 IGF1 GATA6 GATA2 IKZF1 ID3 GRIN2A
Column: crt-2024-016_S1_Table.pdf-4-FH

Genes (56): MEF2B MAPK1 INPPL1 JUN IRF4 KMT2C MAX LATS1 KDM5C MAPKAP1 MDC1 MAPK8 KLHL6 INPP4B IL7R MSH3 MAGI2 MDM4 LZTR1 MED12 INHA LATS2 KEL MAP3K14 MAP3K13 MITF MAP3K1 KDM6A INSR IRS1 KMT2A MSH2 MSH6 IRF2 KMT5A KMT2D INPP4A MDM2 KLF4 LRP1B KMT2B MGA KAT6A KNSTRN MRE11 LYN INHBA MAPK3 MCL1 MAP3K4 KDM5A LMO1 MALT1 IRS2 KEAP1 MEN1
Column: crt-2024-016_S1_Table.pdf-5-IL10

Genes (56): NF1 NKX2-1 PDPK1 PMAIP1 NTHL1 NF2 NCOA3 NOTCH3 PDCD1 PBRM1 PAX5 MYB PDK1 PIM1 MST1 PRKN PIK3C3 PAK3 MST1R MYCL MYOD1 NFE2L2 PIK3C2B PDGFB NCOR1 PIK3C2G PIK3R3 PAK5 NUF2 PARP1 PAX8 PHOX2B NEGR1 PIK3CB PIK3CG NUTM1 PALB2 PLCG2 NFKBIA NBN PAK6 NKX3-1 NOTCH2 MSI2 NSD1 PAK1 PDGFRB NOTCH4 PLK2 NUP93 MYD88 PDCD1LG2 PIK3CD MUTYH PGR PIK3R2
Column: crt-2024-016_S1_Table.pdf-6-MSI1

Genes (56): RAD21 RANBP2 RSPO1 RPS6KA4 RASA1 REL RAC1 RNF43 RIT1 PTP4A1 PTPRD PPP4R2 PRKAR1A PTCH1 RPTOR POLD1 PPP6C QKI PNRC1 PRSS1 PREX2 RTEL1 PPP2R1A PMS2 RAB35 RAD54L RHEB RPS6KB2 RRAS2 PTPRT RECQL RECQL4 PRKDC PTPRS PRKD1 RAD51 RAD51C RAD52 RAC2 RHOA RAD51B RAD50 COP1 PRDM14 RSPO2 PRSS8 PPM1D RRAGC RRAS RAD51D POLE RBM10 RICTOR PRDM1 RARA PRKCI
Column: crt-2024-016_S1_Table.pdf-7-PMS1

Genes (56): SH2B3 SESN3 SMYD3 STK40 SOX9 STAT5B TCF7L2 SDHB SDHD TAP2 TCF3 SOX17 SHQ1 SDHA TBX3 RXRA SOCS1 STAT4 SDHC SLIT2 SMAD2 SRSF2 SH2D1A SESN2 TAF1 SHOC2 SPOP RYBP SOX10 SUZ12 SPTA1 SLX4 ELOC STAT3 SF3B1 SMARCD1 TEK SOS1 SNCAIP TET2 WHR1 SMARCA4 STAT5A TAP1 SUFU SPEN SDHAF2 SETD2 STAG2 TERT SYK SESN1 SOX2 TET1 SPRED1 SMAD3
Column: crt-2024-016_S1_Table.pdf-8-RUNX1T1

Genes (56): TNFRSF14 TNFAIP3 ETS1 SLC45A3 TRB TGFBR2 NSD2 XIAP TOP1 NRG1 TSC2 ZRSR2 MAGI3 ZFHX3 UPF1 YES1 ZNF217 HIC1 CD74 XRCC2 VEGFA ZNF703 TSHR FUS CIITA EML4 VTCN1 MBIP WWTR1 RELA TRAF2 TMEM127 U2AF1 TRG NSD3 TP53BP1 TMPRSS2 ZBTB2 TRAF7 CREB3L2 DDX41 DHX15 SS18 EMSY TOP2A YAP1 ERCC1 CUX1 ZNRF3 TP63 CSNK1A1 CCN6 XPO1 ANKRD26 TRA TSC1
Column: crt-2024-016_S1_Table.pdf-9-TGFBR1

Genes (31): ZBTB7A FGF7 NAB2 FGF2 HLA-C TFE3 H3C14 KMT2A KIF5B HNRNPK SMC3 SETBP1 FGF9 MLLT3 PPP2R2A SMC1A GEN1 PHF6 PAX7 FGF5 ADGRA2 FGF1 MYCL STAG1 PAX3 FLI1 FGF8 LAMP1 TFRC RPS6KB1 FANCI
Column: crt-2024-016_S1_Table.pdf-10-FAM123B

Paper: PMC11491242
